Paper: PMC10022022
Source: Rummagene, which extracts columns of genes from supplementary tables. Genes are given as human symbols even where the study used another organism, and not in the table's order.

Column: 12931_2023_2381_MOESM4_ESM.docx-0-Gene_name
Caption: were graphically plotted as a heat map. Clustered proteins are presented in Additional file **4**  Additional file 4: Table S3. Proteins identified in the different clusters and description of their function
Genes (41): AGR2, ALCAM, APOC3, AZU1, BPIFB1, CANX, CDH13, CHID1, CLCA1, CNPY2, CNPY3, CTSS, ERLIN2, ERP29, ERP44, GANAB, LTF, MAN2B1, MANF, MIA3, MPO, MUC5AC, MUC5B, NENF, P4HA1, P4HB, PDIA3, PDIA4, PPIB, PPT1, PRKCSH, RETN, RPN1, SCGB3A1, SCP2, SPON1, SSR2, SUMF2, TXNDC12, UGGT1, WFDC2

Column: 12931_2023_2381_MOESM4_ESM.docx-1-Gene_name
Genes (26): AGER, AHSG, APOA1, APOE, APOH, BGN, CD44, CD5L, CFI, CHRDL2, CYTL1, DCN, F12, F2, FETUB, HGFAC, KNG1, LOX, MGP, MSTN, PCSK1N, PROC, SERPINF2, SFTPD, SPP1, VTN

Column: 12931_2023_2381_MOESM4_ESM.docx-2-Gene_name
Genes (13): ACAN, AFM, APOA4, C1S, CALU, CILP2, FMOD, HP, HPX, HYOU1, IGFBP6, RCN3, SERPINH1

Column: 12931_2023_2381_MOESM4_ESM.docx-3-Gene_name
Genes (43): AFP, B4GALNT1, BPIFB2, C3, C4A, C7, CALR, CD14, CFB, CFD, CFH, CLU, COL11A1, COL12A1, COL2A1, COL3A1, COL6A3, CPB2, CST3, EFEMP1, FCN2, FGB, FGG, GPC1, HAPLN1, HRG, HSP90B1, IGFBP7, ISLR, ITIH1, ITIH4, MYOC, OGN, ORM1, P3H1, PCOLCE, PRDX4, RCN2, RPLP2, SERPINA1, SERPINA5, SERPINC1, SERPINF1

Column: 12931_2023_2381_MOESM3_ESM.xls-Normalized_intensity-Unnamed_101
Caption: were analyzed with MaxQuant (version 1.5.7.4, RRID:SCR_014485) against the UniProt pig proteome (version of 20180**3**)  Additional file 3: Table S2. Relative intensities for secreted proteins
Genes (170): ACAN, AEBP1, AFM, AFP, AGER, AGR2, AHSG, ALCAM, APOA1, APOA4, APOC3, APOE, APOH, AZU1, B2M, B4GALNT1, BGN, BPIFA1, BPIFB1, BPIFB2, C1S, C3, C4A, C7, CALR, CALU, CANX, CCN2, CD109, CD14, CD44, CD5L, CDH13, CFB, CFD, CFH, CFI, CHAD, CHID1, CHRDL2, CILP2, CLCA1, CLU, CNPY2, CNPY3, CNPY4, COL11A1, COL11A2, COL12A1, COL14A1, COL18A1, COL1A1, COL2A1, COL3A1, COL6A2, COL6A3, CP, CPB2, CRISP3, CST3, CTSC, CTSS, CYP2B6, CYTL1, DCN, DSG2, ECM1, EFEMP1, ENPP2, EPYC, ERLIN2, ERP29, ERP44, F12, F2, F9, FBN1, FCN2, FETUB, FGB, FGG, FKBP9, FMOD, FN1, GANAB, GPC1, HAPLN1, HGFAC, HP, HPX, HRG, HSP90B1, HYOU1, IGFBP2, IGFBP4, IGFBP6, IGFBP7, ISLR, ITIH1, ITIH4, KNG1, LAMA4, LCN1, LOX, LTBP2, LTBP4, LTF, MAN2B1, MANF, MFAP2, MFAP5, MGP, MIA3, MPO, MSMB, MSTN, MUC5AC, MUC5B, MYOC, NAGA, NENF, NID1, OGN, ORM1, P3H1, P3H3, P4HA1, P4HA2, P4HB, PCOLCE, PCSK1N, PDIA3, PDIA4, PLAT, PLG, PPIB, PPT1, PRDX4, PRKCSH, PROC, PRPS2, RARRES2, RCN2, RCN3, RETN, RPLP2, RPN1, SCGB3A1, SCP2, SERPINA1, SERPINA5, SERPINC1, SERPINF1, SERPINF2, SERPINH1, SFTPD, SGSH, SPARC, SPON1, SPP1, SSR2, SUMF2, TFF3, TGFBI, TXNDC12, UGGT1, VCAN, VTN, WFDC2, XRCC5

Column: 12931_2023_2381_MOESM2_ESM.xls-Normalized_intensity-Unnamed_101
Caption: were analyzed with MaxQuant (version 1.5.7.4, RRID:SCR_014485) against the UniProt pig proteome (version of **2**)  Additional file 2: Table S1. Relative intensities for all proteins
Genes (2020): A1BG, A2M, AAMDC, AARS1, AARSD1, ABCF1, ABHD14B, ABI1, ABI3BP, ACAA1, ACAA2, ACADL, ACADSB, ACAN, ACAT1, ACAT2, ACBD3, ACCS, ACIN1, ACLY, ACO1, ACO2, ACOT6, ACP1, ACSF2, ACSS2, ACTA2, ACTB, ACTBL2, ACTG1, ACTN1, ACTN4, ACTR2, ACTR3, ACY1, ADA, ADAM10, ADD1, ADD3, ADH1C, ADH5, ADIRF, ADK, ADO, ADPRS, ADSS2, AEBP1, AFDN, AFM, AFP, AGER, AGO2, AGR2, AGT, AHCY, AHNAK2, AHSG, AIMP1, AIP, AK1, AK2, AK4, AK7, AK8, AKAP12, AKIP1, AKNA, AKR1A1, AKR1B1, AKR1C8, AKR7A2, AKT1S1, ALAD, ALB, ALCAM, ALDH16A1, ALDH1A1, ALDH3A2, ALDH3B1, ALDH6A1, ALDH7A1, ALDH9A1, ALDOA, ALDOC, ALYREF, AMBP, ANKFY1, ANP32A, ANP32B, ANP32E, ANXA1, ANXA11, ANXA2, ANXA4, ANXA5, ANXA6, ANXA7, ANXA8, AP1B1, AP1G1, AP2A1, AP2A2, AP2B1, AP2M1, APEH, APEX1, API5, APIP, APMAP, APOA1, APOA4, APOC3, APOE, APOH, APPL1, APPL2, APRT, ARCN1, ARF1, ARF4, ARFGAP3, ARFIP1, ARHGAP1, ARHGDIA, ARHGDIB, ARHGEF1, ARHGEF5, ARID1A, ARMC3, ARPC1B, ARPC2, ARPC3, ARPC4, ARPC5, ARPIN, ARRB1, ARRB2, ASPA, ASPSCR1, ASRGL1, ATE1, ATF6B, ATF7, ATG3, ATM, ATOX1, ATP1A1, ATP1B1, ATP2A2, ATP2A3, ATP2B1, ATP5F1A, ATP5F1B, ATP5F1C, ATP5F1D, ATP5F1E, ATP5IF1, ATP5ME, ATP5MF, ATP5PB, ATP5PD, ATP5PF, ATP5PO, ATP6V1A, ATP6V1B2, ATP6V1D, ATP6V1E1, ATP6V1G1, ATP6V1H, ATXN10, ATXN2, ATXN3, AZGP1, AZU1, B2M, B4GALNT1, BABAM1, BAD, BAG3, BAG5, BAIAP2L1, BANF1, BASP1, BAX, BCAM, BCAP31, BCAS1, BCAS2, BCKDHA, BCL2L13, BCLAF1, BDH2, BGN, BIN1, BLVRB, BPGM, BPIFA1, BPIFB1, BPIFB2, BPNT1, BRWD1, BSG, BTF3L4, BUB3, BUD31, C11orf58, C12orf57, C1S, C1orf116, C1orf87, C3, C4A, C4BPA, C7, C8B, C9, CA3, CA8, CAB39, CACYBP, CAD, CADM1, CADM4, CALD1, CALM3, CALR, CALU, CAMK2D, CAND1, CAND2, CANX, CAP1, CAP2, CAPG, CAPN1, CAPN2, CAPNS1, CAPRIN1, CAPS, CAPSL, CAPZA2, CARHSP1, CARM1, CARS1, CASP3, CASP7, CAST, CAT, CATIP, CAVIN1, CAVIN2, CAVIN3, CBR1, CBR3, CBX1, CBX3, CBX5, CC2D1B, CCAR1, CCAR2, CCDC12, CCDC124, CCDC157, CCDC170, CCDC181, CCDC187, CCDC33, CCDC39, CCDC40, CCDC9, CCN2, CCS, CCT2, CCT3, CCT4, CCT5, CCT6A, CCT7, CCT8, CD109, CD14, CD248, CD2AP, CD44, CD59, CD5L, CD81, CD9, CD99, CDC37, CDC42, CDC42EP4, CDC5L, CDH1, CDH13, CDH5, CDK5RAP3, CDKN2AIP, CDKN2C, CDV3, CEBPD, CENPV, CEP112, CEP131, CEP135, CEP15, CEP164, CEP41, CEP83, CEP89, CES1, CETN3, CFAP126, CFAP161, CFAP20, CFAP210, CFAP276, CFAP418, CFAP45, CFAP46, CFAP52, CFAP58, CFAP74, CFAP77, CFAP90, CFAP96, CFB, CFD, CFH, CFI, CFL1, CFL2, CFP, CGN, CHAD, CHCHD2, CHCHD3, CHCHD5, CHD4, CHID1, CHMP2A, CHMP4B, CHMP5, CHORDC1, CHRDL2, CHTOP, CIAO2B, CIAPIN1, CIBAR2, CILP2, CIMAP1B, CIMIP1, CIMIP2B, CIRBP, CKAP4, CKB, CKM, CKMT1A, CLCA1, CLDN7, CLIC1, CLIC4, CLIC5, CLIC6, CLINT1, CLIP1, CLTA, CLTB, CLTC, CLU, CLXN, CMAS, CMBL, CMIP, CMPK1, CNBP, CNDP2, CNN1, CNN2, CNOT12, CNOT3, CNPY2, CNPY3, CNPY4, CNRIP1, CNTF, CNTRL, COA3, COG3, COG4, COL11A1, COL11A2, COL12A1, COL14A1, COL18A1, COL1A1, COL1A2, COL2A1, COL3A1, COL5A1, COL6A2, COL6A3, COPA, COPB1, COPB2, COPE, COPG1, COPS3, COPS4, COPS8, COPZ1, CORO1A, CORO1B, CORO1C, COTL1, COX4I1, COX5A, COX5B, COX6A1, COX6B1, COX6C, CP, CPB2, CPNE1, CPNE3, CPOX, CPPED1, CPSF2, CPSF6, CPSF7, CRABP1, CRIP2, CRISP3, CRK, CRKL, CROCC, CROCC2, CRPPA, CRYL1, CRYM, CRYZ, CSE1L, CSNK1A1, CSPG4, CSPP1, CSRP1, CSRP2, CSRP3, CST3, CSTB, CSTF2, CTBP1, CTCF, CTNNA1, CTNNB1, CTNND1, CTSC, CTSS, CTTN, CUL3, CUL4B, CUTA, CXADR, CYB5A, CYB5B, CYC1, CYP2B6, CYP4B1, CYTL1, CZIB, DAB2, DAG1, DAP, DARS1, DAZAP1, DBI, DBN1, DBNL, DCAF8, DCDC2B, DCN, DCPS, DCTN1, DCTN2, DCXR, DDA1, DDAH1, DDAH2, DDB1, DDX1, DDX17, DDX19B, DDX23, DDX39B, DDX3Y, DDX42, DDX46, DDX5, DECR1, DEK, DENR, DES, DHDH, DHFR, DHRS11, DHRS4, DHX15, DHX37, DHX9, DIS3, DIS3L2, DKC1, DLD, DLG1, DLGAP4, DLST, DMBT1, DMD, DNAAF1, DNAAF5, DNAH11, DNAH5, DNAH7, DNAH9, DNAI2, DNAJA1, DNAJA2, DNAJB1, DNAJB13, DNAJB6, DNAJC8, DNAL1, DNAL4, DNALI1, DNM2, DNPEP, DNPH1, DOP1B, DPCD, DPF2, DPP3, DPY30, DPYD, DPYSL2, DPYSL3, DR1, DRC10, DRC4, DSC3, DSG2, DSP, DSTN, DTD1, DTD2, DTNA, DUSP3, DYDC2, DYNC1H1, DYNC1I2, DYNC1LI2, DYNC2I2, DYNLL2, DYNLRB1, DYNLRB2, DYNLT4, DZIP1, EBNA1BP2, ECHDC1, ECHS1, ECM1, ECPAS, EDF1, EEF1A1, EEF1A2, EEF1B2, EEF1D, EEF1E1, EEF1G, EEF2, EFCAB7, EFEMP1, EFEMP2, EFHC1, EFHC2, EFHD2, EGFR, EHD2, EHD4, EHMT2, EIF1, EIF1AX, EIF2B5, EIF2S1, EIF2S2, EIF2S3, EIF3A, EIF3D, EIF3E, EIF3F, EIF3G, EIF3H, EIF3I, EIF3J, EIF3M, EIF4A1, EIF4A2, EIF4A3, EIF4B, EIF4EBP1, EIF4EBP2, EIF4G1, EIF4H, EIF5, EIF5A, EIF5B, EIF6, ELAVL1, ELN, ELOB, ELOC, EMD, EMILIN1, EML2, EML4, ENKD1, ENKUR, ENO1, ENO2, ENO3, ENPP2, ENSA, ENY2, EPB41, EPB41L1, EPB41L2, EPCAM, EPHX1, EPN1, EPPK1, EPRS1, EPS8, EPS8L2, EPYC, ERH, ERICH5, ERLIN2, ERP29, ERP44, ESD, ETF1, ETFA, ETFB, ETHE1, ETV6, EVL, EVPL, EWSR1, EXOC6B, EXOSC3, EXOSC4, EZR, F12, F13A1, F2, F9, FABP3, FABP4, FABP5, FAH, FAM107B, FAM114A1, FARP1, FARSA, FARSB, FAS, FASN, FAU, FBL, FBLN5, FBLN7, FBN1, FBN2, FBP1, FCGBP, FCN2, FDPS, FERMT2, FETUB, FGB, FGG, FGL2, FH, FHAD1, FHL1, FKBP10, FKBP15, FKBP1A, FKBP2, FKBP3, FKBP4, FKBP5, FKBP9, FLII, FLNA, FLNB, FLNC, FMO2, FMO3, FMOD, FMR1, FN1, FNIP2, FNTA, FPGT, FSCN1, FSD1L, FTH1, FTO, FUBP1, FUS, FXR1, FXYD3, G3BP1, G3BP2, G6PD, GALK1, GALK2, GALM, GAMT, GANAB, GAPDH, GAPVD1, GART, GAS2, GATAD2B, GBE1, GBF1, GC, GCLC, GCLM, GCN1, GDI1, GDI2, GEMIN5, GFAP, GFPT1, GFUS, GGA1, GGCT, GIGYF2, GIMAP4, GLIPR2, GLMN, GLO1, GLRX, GLRX3, GLRX5, GLUD1, GLUL, GLYR1, GMDS, GMFB, GMFG, GMPPB, GMPR2, GNAI2, GNAS, GNB1, GNB2, GNB4, GNG12, GNG2, GNL1, GNPDA1, GOLGA2, GOLGA5, GOLGB1, GOLM1, GOLM2, GON7, GOT1, GOT2, GPC1, GPD1L, GPD2, GPHN, GPRC5C, GPX1, GPX2, GRB2, GRHPR, GRN, GRPEL1, GSN, GSPT1, GSR, GSS, GSTO1, GSTP1, GSTZ1, GTF2A1, GTF2I, GUK1, GUSB, GYG1, H1-0, H1-10, H1-3, H1-4, H2AC12, H2AC20, H2AC6, H2AZ2, H2BC11, H2BC26, H2BC3, H3C6, HADH, HADHA, HAGH, HAPLN1, HARS1, HBB, HCFC1, HDDC2, HDDC3, HDGF, HDGFL2, HDGFL3, HDLBP, HGFAC, HGS, HIBADH, HIGD1A, HINT1, HIP1, HIP1R, HK1, HMGA1, HMGA2, HMGB1, HMGB2, HMGN1, HMGN2, HMGN3, HMGN4, HMGN5, HMOX2, HNMT, HNRNPA1, HNRNPA2B1, HNRNPA3, HNRNPAB, HNRNPC, HNRNPD, HNRNPDL, HNRNPF, HNRNPH1, HNRNPH3, HNRNPK, HNRNPM, HNRNPR, HNRNPU, HNRNPUL1, HP, HP1BP3, HPRT1, HPX, HRG, HSBP1, HSD17B10, HSD17B14, HSD17B8, HSDL2, HSP90AA1, HSP90AB1, HSP90B1, HSPA1B, HSPA1L, HSPA2, HSPA4, HSPA4L, HSPA5, HSPA6, HSPA8, HSPA9, HSPB1, HSPB6, HSPD1, HSPE1, HSPG2, HSPH1, HTATSF1, HTRA2, HUWE1, HYI, HYOU1, HYPK, IAH1, IARS1, IARS2, ICAM1, IDH1, IDH2, IDH3A, IFT140, IFT172, IFT20, IFT46, IFT54, IFT57, IFT74, IFT81, IFT88, IGBP1, IGF2BP2, IGFBP2, IGFBP4, IGFBP6, IGFBP7, IKBKB, ILF2, ILF3, ILK, ILKAP, IMMT, IMPA1, IMPDH2, IPO5, IQGAP1, IRF2BP2, IRF2BPL, IRGQ, ISLR, IST1, ISYNA1, ITGA3, ITGB1, ITIH1, ITIH2, ITIH4, ITPA, JCHAIN, JPT1, JPT2, KARS1, KAT14, KCNK18, KCTD12, KGD4, KHDRBS1, KHSRP, KIAA1549, KIF20B, KIF3B, KIF5B, KIF5C, KLC4, KNG1, KPNA3, KPNA4, KPNB1, KRAS, KRT13, KRT14, KRT15, KRT18, KRT20, KRT33A, KRT35, KRT4, KRT5, KRT7, KRT75, KRT8, KRT85, KRTAP11-1, KTN1, KYAT3, LAMA4, LAMB2, LAMC1, LAMP1, LAMTOR1, LAMTOR5, LANCL1, LAP3, LARP1, LASP1, LCA5, LCN1, LCP1, LDHA, LDHB, LDLRAD1, LEMD3, LGALS1, LGALS13, LGALS3, LGMN, LHPP, LIMA1, LIN7C, LMCD1, LMF2, LMNA, LMNB1, LMNB2, LMO7, LOX, LPCAT2, LPP, LRBA, LRCH4, LRP1, LRRC18, LRRC45, LRRC46, LRRC47, LRRC59, LRRC71, LRRFIP1, LRRFIP2, LSM12, LSM2, LSM3, LSM5, LSM8, LSP1, LTA4H, LTBP2, LTBP4, LTF, LUC7L3, LXN, LYZ, LZIC, LZTFL1, MACROH2A1, MAL2, MAN2B1, MANF, MAOB, MAP1A, MAP1B, MAP4, MAP7, MAPK1, MAPK1IP1L, MAPK3, MAPRE1, MAPRE3, MARCKS, MARCKSL1, MAT2A, MAT2B, MATR3, MB, MBD1, MBNL1, MBNL2, MCAM, MCM2, MCM3, MCM4, MDH1, MDH2, MDK, MECP2, MEPCE, METTL1, MFAP2, MFAP5, MGP, MIA3, MIF, MIX23, MLF1, MNS1, MOB1A, MOCS1, MOSPD2, MPDU1, MPI, MPO, MPP7, MRC2, MRI1, MRPL11, MRPL12, MRPL58, MRPS23, MSMB, MSN, MSTN, MT2A, MTAP, MTARC1, MTDH, MTHFD1, MTPN, MTREX, MUC4, MUC5AC, MUC5B, MVD, MVP, MYBBP1A, MYEF2, MYG1, MYH11, MYH14, MYH9, MYL12A, MYL6, MYL9, MYLK, MYO6, MYOC, NAA10, NACA, NAGA, NAGK, NAGLU, NAP1L1, NAP1L4, NAPG, NAPRT, NARS1, NASP, NAXD, NAXE, NCK2, NCKAP1, NCOA5, NDFIP1, NDRG1, NDUFA2, NDUFA5, NDUFA6, NDUFA7, NDUFB10, NDUFB11, NDUFB4, NDUFB9, NDUFC2, NDUFS1, NDUFS3, NDUFS6, NDUFS8, NDUFV1, NDUFV2, NDUFV3, NECTIN1, NEDD8, NENF, NEO1, NES, NHERF1, NHERF2, NHLRC2, NIBAN1, NIBAN2, NID1, NID2, NIT2, NLE1, NME1, NME2, NME3, NME5, NME7, NME9, NOLC1, NONO, NOP58, NPEPL1, NPEPPS, NPLOC4, NPM1, NPM3, NPTN, NQO1, NQO2, NRP1, NSF, NSFL1C, NUCB1, NUCKS1, NUCLEOLIN, NUDC, NUDCD2, NUDT14, NUDT18, NUDT5, NUDT9, NUMA1, NUP153, NUP160, NUP62, ODAD1, ODAD2, ODAD3, ODAD4, ODF2, OGA, OGFR, OGN, OGT, ORM1, OSBP, OSCP1, OSGEP, OSTF1, OTUB1, OTUD6B, OXCT1, OXSR1, P3H1, P3H3, P4HA1, P4HA2, P4HB, PA2G4, PABPC1, PACRG, PADI2, PAFAH1B2, PAFAH1B3, PAICS, PAK2, PALLD, PALM, PALM2AKAP2, PAOX, PAPSS2, PARK7, PARP1, PARP4, PARVA, PAXX, PC, PCBD1, PCBP1, PCBP2, PCK2, PCM1, PCMT1, PCNA, PCNP, PCOLCE, PCP4, PCSK1N, PDAP1, PDCD10, PDCD4, PDCD5, PDCD6IP, PDHX, PDIA3, PDIA4, PDLIM1, PDLIM3, PDLIM4, PDLIM5, PDLIM7, PDXDC1, PDXK, PEA15, PEBP1, PEPD, PEX14, PEX19, PFDN1, PFDN2, PFDN4, PFDN6, PFKL, PFKP, PFN2, PGAM1, PGAM2, PGD, PGK1, PGLS, PGLYRP1, PGM1, PGM2, PGM3, PGM5, PGP, PGRMC1, PHB1, PHB2, PHF5A, PHGDH, PHPT1, PI16, PICALM, PIGR, PIN1, PIP4K2A, PIR, PITPNA, PITPNB, PKIA, PKM, PKN2, PKP2, PLAT, PLCD1, PLEC, PLG, PLIN2, PLIN3, PLIN4, PLPBP, PLRG1, PLS1, PLS3, PLSCR1, PLVAP, PLXDC2, PLXNB2, PMM2, PNKP, PNN, POF1B, POLDIP3, POLE3, POLR2A, POLR2B, PPA1, PPCS, PPDPF, PPIA, PPIB, PPID, PPIH, PPIL3, PPL, PPM1A, PPM1F, PPM1G, PPME1, PPP1CA, PPP1CB, PPP1CC, PPP1R11, PPP1R12A, PPP1R12B, PPP1R12C, PPP1R14A, PPP1R14B, PPP1R14C, PPP1R18, PPP1R1B, PPP1R2, PPP1R37, PPP1R7, PPP1R8, PPP2CB, PPP2R1A, PPP2R2A, PPP2R5A, PPP2R5E, PPP4C, PPP5C, PPT1, PPWD1, PRDX1, PRDX2, PRDX4, PRDX5, PRDX6, PREP, PRKAR1A, PRKAR2A, PRKCSH, PRMT5, PROC, PRP4K, PRPF3, PRPF38A, PRPF40A, PRPF8, PRPH, PRPS2, PRR15, PRX, PSAP, PSAT1, PSIP1, PSMA1, PSMA2, PSMA3, PSMA4, PSMA5, PSMA6, PSMA7, PSMB4, PSMB6, PSMB7, PSMC1, PSMC2, PSMC3, PSMC4, PSMC5, PSMC6, PSMD1, PSMD11, PSMD12, PSMD13, PSMD2, PSMD3, PSMD4, PSMD5, PSMD7, PSMD9, PSME1, PSME2, PSME3, PSMF1, PSPC1, PTBP1, PTBP3, PTER, PTGES3, PTGFRN, PTK7, PTMA, PTPA, PTPRK, PTS, PUF60, PURB, PXN, PYCR2, PYCR3, PYGB, PYGL, PYGM, PYM1, QDPR, QKI, QSOX1, QTRT1, RAB10, RAB11A, RAB11FIP1, RAB14, RAB1A, RAB1B, RAB21, RAB2A, RAB35, RAB5B, RAB5C, RAB6A, RAB7A, RAB8A, RABEP1, RABEP2, RABL6, RAC1, RACK1, RAD21, RAD23B, RAE1, RALA, RALY, RAN, RANBP1, RANBP2, RANBP3, RANBP9, RANGAP1, RAP1B, RAP1GDS1, RAPGEF1, RARRES1, RARRES2, RARS1, RASSF4, RBBP4, RBBP7, RBKS, RBM14, RBM15, RBM25, RBM39, RBM4, RBM42, RBM4B, RBM8A, RBMX, RBX1, RCC2, RCN2, RCN3, RDX, RETN, REXO2, REXO5, RHOA, RHOC, RHPN2, RIBC1, RIBC2, RIDA, RIMOC1, RNASE4, RNH1, RNPEP, RNPS1, RO60, ROCK1, RPA1, RPAP3, RPE, RPGRIP1L, RPIA, RPL10, RPL10A, RPL11, RPL12, RPL13, RPL13A, RPL14, RPL15, RPL17-C18orf32, RPL18, RPL18A, RPL19, RPL21, RPL22, RPL23, RPL23A, RPL24, RPL26, RPL26L1, RPL27, RPL27A, RPL28, RPL29, RPL3, RPL30, RPL31, RPL32, RPL34, RPL35, RPL35A, RPL36A, RPL37, RPL37A, RPL38, RPL4, RPL5, RPL6, RPL7, RPL7A, RPL8, RPL9, RPLP0, RPLP1, RPLP2, RPN1, RPRD1A, RPRD1B, RPS10, RPS11, RPS12, RPS13, RPS14, RPS15A, RPS16, RPS17, RPS18, RPS19, RPS2, RPS20, RPS21, RPS23, RPS24, RPS25, RPS26, RPS27, RPS27A, RPS28, RPS3, RPS3A, RPS4X, RPS5, RPS6, RPS6KA3, RPS7, RPS8, RPS9, RPSA, RRAGC, RRAS, RRAS2, RRBP1, RSL1D1, RSPH1, RSPH3, RSPH4A, RSU1, RTCB, RTN1, RTN4, RTRAF, RUVBL1, RUVBL2, S100A11, S100A12, S100A13, S100A14, S100A6, S100A8, S100A9, SAE1, SAFB, SAMD12, SAP18, SARNP, SART1, SART3, SASS6, SAXO2, SAXO4, SBDS, SCAMP1, SCAMP2, SCAMP4, SCFD1, SCGB3A1, SCIN, SCLT1, SCP2, SCRN2, SDCCAG8, SDHA, SDHB, SEC14L3, SEC16A, SEC22B, SEC23A, SEC23B, SEC24B, SEC24C, SEC24D, SEC31A, SEC61B, SELENBP1, SEPTIN10, SEPTIN11, SEPTIN6, SEPTIN7, SEPTIN8, SEPTIN9, SERBP1, SERPINA1, SERPINA5, SERPINB1, SERPINB5, SERPINB6, SERPINC1, SERPINF1, SERPINF2, SERPINH1, SET, SETD3, SF1, SF3A1, SF3A2, SF3A3, SF3B1, SF3B2, SF3B3, SF3B5, SFPQ, SFTPA1, SFTPD, SFXN1, SFXN3, SGSH, SGTA, SGTB, SH3BGRL, SH3BGRL3, SH3GL1, SH3GLB1, SH3GLB2, SH3KBP1, SHTN1, SIRPA, SIRT2, SKIC8, SKP1, SLC12A2, SLC22A5, SLC24A1, SLC25A11, SLC25A5, SLC34A2, SLC44A1, SLC4A1, SLK, SLTM, SMARCA2, SMARCC2, SMARCE1, SMC1A, SMC3, SMPD2, SMPX, SMTN, SNAP29, SNAPIN, SNCG, SND1, SNRPD1, SNRPD2, SNRPD3, SNRPE, SNRPF, SNRPG, SNRPN, SNTB1, SNTN, SNU13, SNW1, SNX1, SNX12, SNX18, SNX2, SNX3, SNX5, SNX6, SOD1, SOD3, SON, SORBS1, SORBS2, SORD, SPA17, SPACA9, SPAG6, SPAG8, SPAG9, SPARC, SPATA18, SPATA6, SPEF1, SPEF2, SPHKAP, SPON1, SPP1, SPR, SPTA1, SPTAN1, SPTB, SPTBN1, SPTBN2, SQOR, SRI, SRM, SRP14, SRP19, SRP68, SRPRB, SRRM2, SRRT, SRSF1, SRSF10, SRSF2, SRSF3, SRSF4, SRSF5, SRSF6, SRSF7, SRSF9, SSB, SSBP1, SSH3, SSNA1, SSR2, SSRP1, ST13, STARD10, STAT1, STAT3, STIP1, STK24, STMN1, STMN2, STMND1, STOML2, STRN, STX4, SUCLG1, SUCLG2, SUGT1, SUMF2, SUMO1, SUMO2, SUPT16H, SUPT4H1, SUSD5, SWAP70, SYAP1, SYNCRIP, SYNE2, SYNM, SYNPO2, TACSTD2, TAF9B, TAGLN, TAGLN2, TALDO1, TARS1, TAX1BP3, TBC1D24, TBCA, TBCB, TBCD, TCEA1, TCERG1, TCOF1, TCP1, TEKT1, TEKT2, TEKT3, TES, TF, TFAM, TFF3, TFG, TGFB1I1, TGFBI, TGFBR3, TGM2, TGM3, THBS4, THOC7, THOP1, THRAP3, THUMPD1, THUMPD2, THYN1, TIAL1, TIMCC, TIMM44, TIMM8A, TJP1, TJP2, TKFC, TLN1, TLN2, TLR2, TMEM238, TMOD3, TMPO, TMSB15A, TMSB15B, TMSB4X, TMX4, TNNT3, TNPO1, TNRC18, TNS2, TOLLIP, TOM1, TOMM70, TOP1, TOR1AIP1, TP53BP1, TP53RK, TPD52, TPD52L2, TPI1, TPM1, TPM3, TPM4, TPP2, TPPP3, TPR, TPRKB, TPT1, TRA2A, TRA2B, TRIM25, TRIM28, TRIM29, TRIP10, TRMT112, TSC22D1, TSC22D4, TSGA10, TSLIG3B, TSPAN1, TST, TSTD1, TTC38, TTLL12, TUBA1B, TUBA4A, TUBB, TUBB2B, TUBB4B, TUFM, TWF1, TWF2, TXN, TXNDC12, TXNDC5, TXNL1, TXNRD1, U2AF1, U2AF2, U2SURP, UAP1, UAP1L1, UBA1, UBA5, UBA52, UBAC1, UBE2G1, UBE2I, UBE2M, UBE2N, UBE2V1, UBE2V2, UBQLN1, UBQLN2, UBTF, UBXN1, UBXN10, UBXN11, UBXN4, UCHL1, UCHL3, UFC1, UGDH, UGGT1, UGP2, UNC45A, UPP1, UQCRB, UQCRC1, UQCRC2, USO1, USP10, USP5, UTRN, VAMP8, VAPA, VAPB, VARS1, VASN, VASP, VAT1, VBP1, VCAN, VCL, VCP, VDAC1, VDAC2, VIM, VKORC1, VOPP1, VPS13C, VPS26C, VPS35, VPS4B, VTA1, VTN, VWA3B, VWF, WARS1, WASF2, WBP11, WDFY1, WDR1, WDR5, WDR54, WFDC2, XDH, XPC, XPO5, XPO7, XRCC5, XRN2, YAP1, YARS1, YBX1, YBX3, YLPM1, YWHAB, YWHAE, YWHAG, YWHAH, YWHAQ, YWHAZ, ZC3H15, ZC3H18, ZFYVE19, ZMAT2, ZMYND10, ZNF207, ZNF326, ZNF428, ZNF511, ZNF582, ZNF706, ZNF740, ZPR1, ZRANB2, ZYX
